Paper: PMC9571850
Gene lists read by software from the paper's tables and supplementary files (Rummagene). Names were converted to human gene symbols, whatever the organism studied; row order is not kept.

Column: molecules-27-06360.nxml--Fraction; molecules-27-06360.nxml--Sample
Caption: major compounds present in fractions F1 to F7. The identified compounds are depicted in **Table 3**  List of the identified compounds in Cydonia oblonga bark fractions (F1-F7) determined through GC-MS analysisF1F2F3F4F5F6F7
Genes (5): ATP5PF, F2, F3, F5, F7
